Source: Rummagene, which extracts columns of genes from supplementary tables. Genes are given as human symbols even where the study used another organism, and not in the table's order.

Genes (13): ARC CCN1 DUSP1 FOSB HOMER1 JUNB NLRC3 NPIPA9 NR4A1 PTGS2 PZP SCIMP TDRD5
Column: v1.xml-TABLE_2-Unnamed_0

Genes (6): ADHFE1 GABRA6 MTERF3 PRPF4 YIPF7 ZBTB8A
Column: v1.xml-TABLE_3-Unnamed_0

Genes (13): ATP1B3 CD83 CTNNA3 ELL2 GNB4 HERPUD1 IRAK2 KANSL1 PEAK1 PRAM1 SNRNP70 SNX9 ZNF331
Column: v1.xml-TABLE_4-Unnamed_0

Genes (1784): A2ML1 AAAS ABCB1 ABCC10 ABCC8 ABHD3 ABHD8 ABI3BP ABITRAM ABRAXAS2 ACAA2 ACBD7 ACO2 ACOT7 ACSL1 ACSM6 ACSS3 ACTG1 ACTR10 ACTR3B ACVR1C ADAMTS17 ADAMTS2 ADAMTSL2 ADAP2 ADAR ADAT2 ADCY7 ADGRB1 ADGRG1 ADISSP ADO ADRM1 ADSS2 ADTRP AFF3 AGBL1 AGPAT1 AGPAT5 AHCY AHDC1 AIF1 AJM1 AK2 AKIP1 ALCAM ALDH1A1 ALDH1L2 ALDOA ALG11 ALK ALKBH7 ANAPC11 ANAPC15 ANAPC7 ANGPT1 ANKDD1A ANKLE2 ANKRD16 ANKRD29 ANKRD49 ANKRD55 ANKRD65 ANKS1A ANO10 ANP32E ANTKMT ANXA11 AP1G2 AP1S1 AP2S1 AP3B1 AP3B2 AP3M2 APBA2 APEH APEX1 APLF APOC1 APOE APOL6 APRT ARAP3 ARF5 ARFIP1 ARHGAP15 ARHGAP18 ARHGAP29 ARHGEF18 ARL16 ARL17A ARL4C ARL6IP4 ARL6IP5 ARMH1 ARNT ARRDC2 ARRDC3 ARSG ARV1 ASAP3 ASPA ASTN2 ATCAY ATF7IP2 ATG10 ATOX1 ATP11A ATP13A1 ATP5F1E ATP5IF1 ATP5MC1 ATP5ME ATP5MF ATP5MJ ATP5MK ATP5PD ATP5PF ATP6V1F ATP6V1G1 ATP8A2 ATP8B2 AURKAIP1 AVIL AXL B2M B3GAT1 B4GALNT4 BABAM2 BAHCC1 BANF1 BAX BBS9 BCAR1 BCAS2 BCL2 BCL2L14 BCOR BDH2 BDP1 BEX1 BEX2 BEX3 BEX4 BEX5 BID BIN2 BIVM BMI1 BNIP3L BOLA3 BORCS7 BRAT1 BRK1 BRWD3 BSN BST2 BUD23 C12orf42 C12orf57 C16orf89 C17orf75 C19orf25 C1QL2 C1QTNF4 C1QTNF7 C1orf54 C1orf56 C2orf68 C3orf70 C3orf80 C4orf33 C5orf22 C8orf76 C9orf78 CA1 CAB39L CABCOCO1 CACNA1A CACNA1E CACNA1G CADM1 CADPS CALB2 CALCB CALM3 CALN1 CALY CAMK2N2 CAMK4 CAMKK2 CAP2 CAPG CAPN2 CAPS2 CARD11 CARD8 CARTPT CASP3 CASP6 CASP8AP2 CAST CATSPERE CBLN4 CBR1 CBX5 CC2D2B CCBE1 CCDC12 CCDC148 CCDC171 CCDC178 CCDC184 CCDC57 CCDC85A CCDC90B CCDC91 CCN1 CCNC CCND1 CCNO CCS CCZ1 CD109 CD164 CD302 CD38 CD63 CD81 CD99 CDC40 CDC42SE1 CDCA7L CDCP1 CDH12 CDH8 CDHR1 CDK5R1 CDKL1 CDS1 CEACAM1 CEACAM21 CELSR2 CEMIP CEMIP2 CENPT CENPX CEP112 CEP120 CEP57 CEP83 CEP85L CEPT1 CERCAM CERS4 CES2 CES4A CFAP221 CFAP43 CFTR CHAMP1 CHCHD1 CHCHD10 CHCHD2 CHCHD7 CHDH CHGB CHI3L1 CHLSN CHRM3 CHST9 CHSY3 CINP CIRBP CLEC11A CLEC5A CLK2 CLN5 CLSTN2 CLUL1 CLVS1 CMAS CNIH4 CNOT10 CNOT7 CNOT9 CNTN3 CNTNAP4 CNTNAP5 COA3 COG5 COL11A1 COL21A1 COL9A2 COLEC12 COLGALT2 COLQ COMMD8 COPE COPRS COPS7A COPS8 COPS9 COPZ1 CORT COX14 COX17 COX19 COX4I1 COX5B COX6A1 COX6B1 COX6C COX7A1 COX7A2 COX7A2L COX7B COX7C COXFA4 CPB2 CPLX2 CPLX3 CPM CPNE1 CPNE5 CPT1C CREB5 CRHBP CRIP2 CRISPLD2 CRNKL1 CSKMT CSNK1E CSNK2B CSPG5 CSRP1 CSTF2T CTDSP1 CTDSPL CTSD CTSF CTSL CTSS CTXN1 CUEDC2 CUX2 CX3CL1 CX3CR1 CXCL12 CXCL14 CYCS CYP26B1 CYP3A5 CZIB DAB2IP DBI DBN1 DBNDD2 DBNL DCAF11 DCDC2 DCLK1 DCP1B DCTN3 DDB1 DDIT3 DDIT4 DDT DDX25 DDX51 DEGS1 DEMA1 DENND10 DENND1B DESI1 DGKB DGKE DGKG DGKH DHX15 DHX57 DIP2A DIRAS2 DIXDC1 DLC1 DLG4 DLST DMWD DNAAF5 DNAH12 DNAI7 DNAJA1 DNAJA4 DNAJB1 DNAJB4 DNAJC5G DNPH1 DNTTIP1 DOC2B DPM2 DPP6 DPYD DRAP1 DRC2 DSCAM DTNA DTNBP1 DUSP10 DUSP2 DYNLT3 EBP EBPL ECT2L EDA EDC4 EDEM1 EEF1AKMT1 EEF1B2 EEF2K EEFSEC EEIG1 EEPD1 EFHC1 EFNB2 EFR3B EID2B EIF1 EIF3E EIF3L EIF3M EIF4E2 EIF5A ELAC2 ELAVL3 ELF1 ELL2 ELMOD3 ELOB ELOVL6 EMC4 EMC6 EMD EMG1 EMID1 ENKUR ENOX2 ENPP2 ENTPD2 ENTR1 ENTREP2 EPB41L1 EPDR1 EPRS1 ERBB2 ERC2 ERCC2 ERCC3 ERCC6 ERI2 ERICH1 ERMAP ERO1A ESCO1 ESRRG ETF1 ETHE1 ETV4 EVA1C EXOC1 EXOSC5 EXOSC7 EYA1 EZH1 F13A1 F3 FAAP100 FABP5 FADS1 FAHD2B FAM107B FAM117B FAM13C FAM149A FAM149B1 FAM151B FAM161B FAM162A FAM177A1 FAM20C FAM219B FAM3A FAM47E FAM50B FAM53B FAM76B FANCC FAR2 FARP1 FARSA FAT1 FAT2 FAU FBF1 FBH1 FBXL15 FBXO10 FBXO2 FBXO22 FBXO36 FBXO42 FBXW5 FCGR3A FDX2 FEN1 FGD5 FGD6 FGF1 FGF13 FGF22 FHIP1B FHOD1 FIS1 FKBP5 FLII FLT1 FLYWCH2 FMC1 FMN1 FMNL3 FMO5 FNDC4 FNTA FPR3 FREM3 FRMPD2 FSAF1 FSD1 FSD1L FSTL1 FSTL4 FSTL5 FTCD FUT2 FXYD1 G2E3 GAA GABARAPL1 GABPB2 GABRA4 GABRA6 GADD45A GADD45G GADD45GIP1 GALNT15 GALNT16 GALNT17 GAMT GAREM2 GATAD2A GBE1 GDA GEM GFRA1 GFRA2 GGA3 GHR GIN1 GINM1 GJA1 GLDN GLIPR1L1 GLIPR1L2 GLRA2 GLRX3 GLTP GMPR2 GNAI2 GNG3 GNG4 GNPTG GOLPH3 GOLPH3L GOSR2 GOT2 GPATCH4 GPC2 GPC6 GPCPD1 GPHRA GPHRB GPN2 GPNMB GPR108 GPR137C GPR158 GPR176 GPR22 GPR37 GPS1 GPX4 GRAMD1A GREB1L GRIA1 GRID2 GRIN2A GRINA GRIP1 GRM1 GSTM5 GSTT2B GTF2E2 GTF2F1 GTF2H2 GTF3C2 GUCY1A1 GUCY1A2 H2AC6 H2AZ1 H2BC18 H3-3B H4C3 H6PD HAVCR2 HCFC2 HDAC7 HDAC9 HECW1 HEG1 HES4 HGF HHIP HHIPL1 HINT1 HIPK4 HIVEP1 HLA-A HLA-B HLA-C HLA-DQA1 HLA-E HMGB2 HMGCL HMGCLL1 HMGN1 HMGN2 HMGN5 HPCAL1 HPCAL4 HRK HS3ST3A1 HS6ST3 HSD11B1 HSDL2 HSF1 HSPA12A HSPA1A HSPA2 HSPA4L HSPA5 HSPB3 HSPBP1 HSPE1 HSPH1 HTATIP2 ICA1L IDH1 IDI1 IER5L IFFO2 IFI44 IFIT1 IFIT3 IFT27 IFT43 IFTAP IGFBP2 IGFBP5 IGSF10 IGSF21 IL15 IL3RA ILF2 ILF3 ILRUN IMP4 IMPA1 ING3 INPP5E INPP5F INTS11 INTS15 INTS3 INVS IP6K3 IPPK IQCE IQCJ-SCHIP1 IQGAP1 ISCA1 ITGA3 ITGA5 ITGA8 ITGAE ITM2A ITM2C ITPKB JADE1 JKAMP JPT1 JUN KANK2 KANSL3 KAT14 KAT5 KBTBD6 KBTBD7 KCNAB1 KCNB1 KCNB2 KCNE4 KCNF1 KCNH5 KCNIP3 KCNJ16 KCNK12 KCNMB2 KCNMB3 KCNN2 KCNV2 KCTD9 KEAP1 KHDC4 KHSRP KIAA0408 KIAA1191 KIAA1586 KIAA2013 KIF26B KIFC3 KIRREL3 KLHDC4 KLHL35 KLHL9 KMT5A KRABD2 KRT10 KSR2 L1CAM L3MBTL2 LAGE3 LAMTOR3 LAMTOR5 LAP3 LAPTM4B LCORL LDLR LEKR1 LEPR LETM2 LGALS1 LGI2 LGMN LIAS LINGO2 LITAF LONP1 LPIN2 LPL LRGUK LRIF1 LRP8 LRRC1 LRRC20 LRRC27 LRRC34 LRRC41 LRRC4C LRRC69 LRTM2 LSG1 LSM10 LSM2 LSM3 LSM4 LSM5 LSM7 LST1 LTN1 LXN LY75 LY86 LYRM9 LYSMD3 LYVE1 MACROD2 MACROH2A2 MAGEF1 MAGOH MAIP1 MAL MAML2 MANF MAP1LC3A MAP2K6 MAPK8 MARCKSL1 MAS1 MAT2B MATK MBNL3 MBTPS2 MCM4 MCOLN1 MCRIP1 MCUR1 MDM2 MDP1 MED10 MED29 MEIS1 MEIS3 METAP2 METTL2A METTL6 MFSD6 MICOS10 MICOS13 MID1IP1 MIMS1 MISP3 MKNK1 MKRN2 MLF1 MLYCD MMGT1 MMP17 MOB3B MORN2 MOSPD3 MPI MPPED1 MRAS MRFAP1 MROH7 MRPL20 MRPL21 MRPL3 MRPL34 MRPL36 MRPL38 MRPL39 MRPL51 MRPL52 MRPL54 MRPS11 MRPS12 MRPS17 MRPS24 MRPS25 MRPS34 MRPS6 MS4A14 MS4A4E MSANTD3 MSH2 MSH6 MTCP1 MTERF1 MTF2 MTFR1 MTFR1L MTG2 MTHFD1 MTHFSD MTMR1 MTPAP MTSS1 MTSS2 MVD MX1 MYG1 MYLK MYO19 MYO1D MYO1E MYOM1 MYOT MZT2B N4BP1 NAA35 NAA38 NAA40 NACA NANS NAP1L3 NAT9 NAV1 NCALD NCBP2AS2 NCKAP5L NCLN NDN NDRG1 NDUFA1 NDUFA13 NDUFA2 NDUFA3 NDUFA5 NDUFA7 NDUFAF4 NDUFAF8 NDUFB1 NDUFB10 NDUFB2 NDUFB7 NDUFC1 NDUFC2 NDUFS5 NDUFS6 NECAB3 NEDD4 NEDD4L NEDD8 NEDD9 NEFH NEK10 NEK5 NELFA NEU1 NEURL4 NEUROD6 NEXMIF NFATC3 NFATC4 NFE2L1 NFKBIA NHLRC3 NHSL1 NKAP NKAPD1 NKRF NLGN1 NLGN4Y NLN NME1 NME2 NOC3L NOCT NOD1 NOL3 NOL7 NOP10 NOP53 NOPCHAP1 NOS1AP NOX4 NOXA1 NPM1 NPNT NPTX2 NPTXR NR2E1 NRBP2 NRIP2 NRN1 NRP1 NRXN2 NSG1 NSMCE1 NSUN4 NTMT1 NTN1 NTRK3 NUDT12 NUP133 NUP210 NUP210L NUP62 NWD1 NXN OAF OAZ1 ODC1 OGDHL OMA1 OSBP2 OSBPL10 OSBPL3 OSBPL5 OSBPL6 OSGEPL1 OST4 OTUB1 OVCH1 OXA1L OXR1 P2RY13 P2RY14 P3H2 P4HA3 PAAF1 PABIR1 PADI2 PAH PALLD PANK2 PAPPA2 PAQR6 PARP14 PATL1 PBX1 PCBD1 PCDH7 PCED1B PCP4 PCP4L1 PCSK2 PCTP PCYOX1L PDC PDCD10 PDCD6 PDE10A PDE2A PDE3A PDE3B PDE9A PDGFB PDK1 PDPR PDSS2 PDZRN4 PEBP4 PELI3 PER1 PET100 PET117 PEX1 PEX7 PFDN5 PFDN6 PFKFB4 PFKP PFN2 PGAP3 PGPEP1 PGRMC2 PHB1 PHC2 PHF11 PHF19 PHF2 PHF8 PHKA1 PHLDB2 PHPT1 PHYKPL PI16 PI4K2A PI4K2B PID1 PIGK PIGM PIGZ PIK3C2B PIK3IP1 PILRA PKN1 PLAGL1 PLB1 PLCXD2 PLCXD3 PLD5 PLEKHA1 PLEKHD1 PLEKHH2 PLEKHJ1 PLEKHM1 PLEKHO2 PLOD2 PLPBP PLPP5 PLXNA1 PMM1 PMP2 PMPCB PNMA5 PNMA6A PNOC PNPO POFUT4 POLD3 POLE3 POLR1A POLR2I POLR2K POLR2L POLR3GL POLR3H POMP PPARG PPARGC1B PPCS PPDPF PPEF1 PPIB PPIL6 PPP1R13B PPP1R16A PPP1R3F PPP2R2C PPP2R3C PPP4R4 PPRC1 PPTC7 PRADC1 PRDX5 PRELID1 PRELID2 PRELP PREX2 PRH1 PRIMPOL PRKAG1 PRKCA PRKCH PRKG1 PRKX PRLHR PRMT2 PROCR PRPF38A PRPSAP1 PRR13 PRRT2 PRSS23 PSG8 PSKH1 PSMA2 PSMB10 PSMB6 PSMC1 PSMC2 PSMD7 PSME2 PTCHD1 PTDSS2 PTGES2 PTH1R PTP4A3 PTPN2 PTPRG PUDP PVALB PXDNL PXN QDPR QRSL1 R3HCC1L RAB11FIP4 RAB35 RAB3A RAB3B RAB9A RAB9B RABIF RAD18 RAD54L2 RAD9A RAE1 RAI14 RANBP1 RANBP17 RANBP3L RAP1GAP2 RAPGEF4 RASD1 RASGEF1A RASGRP3 RASL10A RASSF4 RBBP7 RBCK1 RBM10 RBM11 RBM14 RBM25 RBM28 RBM41 RBM42 RBM8A RBMS3 RBSN REEP1 RESF1 RETREG2 REX1BD REXO1 RGL2 RGMA RGS16 RGS17 RGS4 RHEBL1 RHOC RHOQ RIMS1 RIN3 RIOK1 RIPK1 RMDN2 RMDN3 RNASEH2C RNASEK RND3 RNF10 RNF112 RNF139 RNF181 RNF2 RNF24 RNF43 RNF7 RNPEP ROR1 RPA3 RPGRIP1L RPH3A RPL10 RPL10A RPL11 RPL12 RPL14 RPL15 RPL17 RPL19 RPL21 RPL23 RPL23A RPL24 RPL26 RPL26L1 RPL27 RPL27A RPL29 RPL3 RPL32 RPL34 RPL35 RPL35A RPL36 RPL36A RPL36AL RPL37 RPL37A RPL38 RPL39 RPL41 RPL5 RPL6 RPL7 RPL7A RPL8 RPL9 RPLP0 RPLP1 RPP25 RPS10 RPS12 RPS13 RPS14 RPS15 RPS15A RPS18 RPS19BP1 RPS21 RPS23 RPS24 RPS25 RPS26 RPS27 RPS27A RPS29 RPS3A RPS4X RPS4Y1 RPS5 RPS6KA2 RPS6KA4 RPS7 RPS8 RRAS2 RRBP1 RRM2B RRP7A RSL1D1 RSL24D1 RSPH1 RSPO3 RSPRY1 RTCA RTCB RTN4IP1 RTRAF RUNX1 RUNX2 S100A6 S100B S100PBP SAC3D1 SACM1L SAMD4A SAMHD1 SAMM50 SAP30 SART1 SBF1 SCAF1 SCHIP1 SCIN SCLY SCN2B SCN4B SCP2 SCYL1 SDHAF1 SDHAF4 SDK1 SDK2 SEC11C SEC24A SEC61B SEC61G SEC62 SECISBP2 SELENOH SELENOI SELENOM SELENOP SELENOW SEMA3B SEMA3C SEMA3D SEMA4A SEMA5A SENP1 SENP5 SENP8 SEPHS2 SEPSECS SEPTIN4 SEPTIN5 SERBP1 SESN2 SETBP1 SEZ6L2 SF3B2 SF3B5 SFRP1 SFT2D2 SGCZ SGTB SH3BGR SH3BGRL SH3BGRL2 SH3GL1 SH3GL3 SHB SHC1 SHFL SHISA6 SHISA9 SHOC1 SIRAL1 SIRAL2 SIRT3 SLC12A6 SLC16A6 SLC17A7 SLC1A5 SLC22A6 SLC22A8 SLC25A18 SLC25A27 SLC25A28 SLC25A37 SLC25A45 SLC25A5 SLC2A1 SLC2A4RG SLC2A9 SLC30A1 SLC30A3 SLC32A1 SLC35B2 SLC35D1 SLC35D4 SLC35E4 SLC35F3 SLC35G2 SLC35H1 SLC38A1 SLC38A2 SLC39A1 SLC39A11 SLC3A1 SLC41A1 SLC41A2 SLC43A2 SLC45A4 SLC4A7 SLC5A3 SLC60A2 SLC6A6 SLC7A1 SLC7A5 SLF1 SLIRP SLIT1 SMARCAL1 SMDT1 SMIM19 SMIM20 SMIM26 SMKR1 SMTN SMYD2 SNAPC5 SNORC SNRNP25 SNRNP27 SNRPC SNRPD1 SNRPD3 SNRPE SNRPF SNRPG SNX24 SNX32 SNX5 SNX6 SOCS6 SORBS1 SORCS1 SOX4 SOX9 SPARC SPATS2L SPCS1 SPDYE1 SPDYE2 SPDYE21 SPDYE3 SPIN2B SPMIP6 SPOCK3 SPP1 SPRED3 SPRING1 SPRY4 SPRYD3 SPX SRA1 SRCAP SRM SRPRB SRSF7 SSNA1 SSR2 SSR4 SST ST18 ST6GAL2 ST6GALNAC5 ST8SIA1 STAB1 STARD9 STAT1 STEAP2 STEAP3 STIP1 STMN1 STMN4 STPG4 STUB1 STX10 STXBP6 STYX SUCLG1 SUMF2 SUPT3H SUPV3L1 SURF2 SUSD1 SUSD3 SUV39H2 SVBP SYCE1 SYCP2L SYN3 SYNDIG1 SYT10 SYT2 SYT4 SYTL4 SZT2 TAC1 TAC3 TAC4 TADA1 TAF4B TAFA1 TAFA2 TALDO1 TAP2 TBC1D13 TBC1D15 TBC1D22B TBR1 TCEAL1 TCEAL2 TCEAL5 TCEAL6 TCEAL7 TCEAL8 TCIM TECPR1 TEF TENM3 TENM4 TEX264 TFDP2 TFPT TFR2 TGFB1 TGFBR3 TGFBR3L TGS1 THAP12 THAP5 THAP7 THBS3 THOC7 THOP1 THRAP3 THUMPD1 TIMCC TIMM10 TIMM10B TIMM13 TIMM23B TIMM8B TIPARP TK2 TLN2 TLR7 TM7SF2 TM9SF4 TMA7 TMED8 TMEM107 TMEM108 TMEM116 TMEM126A TMEM127 TMEM132D TMEM132E TMEM141 TMEM147 TMEM14C TMEM160 TMEM167B TMEM176B TMEM177 TMEM184B TMEM184C TMEM208 TMEM242 TMEM256 TMEM258 TMEM38A TMEM50B TMEM51 TMEM53 TMEM62 TMPRSS5 TMPRSS9 TMSB10 TMSB4X TNFAIP8 TNFRSF10D TNPO2 TNS3 TOGARAM2 TOM1L1 TOMM40 TOMM7 TOP1 TOP6BL TOPBP1 TP53 TP53TG5 TPGS1 TPM1 TPM4 TPMT TPRG1 TRA2B TRAF2 TRAF4 TRAF6 TRAFD1 TRAP1 TRAPPC3 TRAPPC6A TRIB2 TRIL TRIM25 TRIM26 TRIM28 TRIM32 TRIM54 TRIM66 TRIQK TRMT10C TRMT13 TRMT5 TRPC3 TRPC5 TRPC6 TRPV1 TSEN15 TSPYL4 TSSC4 TSTD1 TTC19 TTC23 TTC23L TTC4 TTF2 TTLL11 TTLL9 TUBB2A TUBB3 TUBGCP4 TUBGCP6 TWSG1 TXN TXNDC17 TXNDC9 TXNIP UACA UBA3 UBA52 UBAC1 UBAP1 UBAP1L UBE2B UBE2D4 UBE2M UBE2Q2 UBE2S UBE2V1 UBFD1 UBL4A UBL5 UBN1 UBQLN2 UBXN11 UCK2 UFC1 UFSP2 UNC119B UNC13A UNC13C UNC5B UNK UPK3BL1 UPP2 UPRT UQCC4 UQCR10 UQCR11 UQCRQ URM1 USE1 USF1 USP11 USP2 USP32 USP36 USP37 USP39 UTP18 VAMP2 VAMP7 VCAN VGF VIM VIPAS39 VMA22 VPS33A VWA1 WARS2 WBP11 WDR13 WDR25 WDR31 WDR75 WDR83 WDTC1 WHAMM WHRN WNT16 WNT2B WWC3 XBP1 XKR6 XPO5 XRN2 XXYLT1 YIPF5 YTHDF1 ZBED8 ZBTB25 ZBTB46 ZBTB8A ZBTB8B ZC3H7A ZCCHC12 ZDBF2 ZFP14 ZFP90 ZFPM2 ZFYVE1 ZFYVE28 ZMYM6 ZNF107 ZNF117 ZNF140 ZNF189 ZNF217 ZNF224 ZNF23 ZNF260 ZNF280C ZNF329 ZNF337 ZNF33B ZNF41 ZNF429 ZNF430 ZNF439 ZNF44 ZNF48 ZNF488 ZNF510 ZNF519 ZNF551 ZNF552 ZNF555 ZNF557 ZNF564 ZNF576 ZNF577 ZNF586 ZNF589 ZNF596 ZNF621 ZNF69 ZNF704 ZNF709 ZNF714 ZNF75D ZNF787 ZNF804A ZNF804B ZNF83 ZNF839 ZNF98 ZNFX1 ZNHIT1 ZNHIT3 ZNRF1
Column: ALZ-22-e71823-s002.xlsx-Supplemental_Table_S3-Unnamed_1

Genes (266): ABHD3 ACTG1 ADGRB1 ADGRG1 ANKRD29 AP1S1 AP2S1 AP3B1 APOE ARHGAP18 ARSG ASTN2 ATOX1 ATP11A ATP5F1E ATP5IF1 ATP5MC1 ATP5MF ATP5PD ATP5PF ATP6V1F ATP6V1G1 AURKAIP1 AVIL B2M BANF1 BCAS2 BCL2 BEX1 BEX2 BEX3 BEX4 BEX5 BOLA3 BRK1 C12orf57 C4orf33 CAB39L CACNA1A CALM3 CAMK2N2 CBLN4 CCDC184 CCNO CDHR1 CES4A CHCHD10 CHCHD2 CHGB CHRM3 COL21A1 COLGALT2 COPS7A COX14 COX4I1 COX5B COX6B1 COX6C COX7A2 COX7B COX7C COXFA4 CPNE5 CREB5 CRIP2 CTXN1 CXCL14 CYCS DCLK1 DCTN3 DDT DGKE DGKG DIXDC1 DNAJA1 DNAJA4 DNAJB1 DNAJC5G DOC2B DPM2 DRAP1 DSCAM DUSP2 EDA ELOB ERC2 FABP5 FADS1 FAHD2B FAM13C FANCC FAT1 FGD5 FKBP5 FNDC4 FNTA FTCD GAA GADD45GIP1 GNG3 GPATCH4 GPC6 GPR158 GPX4 GRIA1 GRID2 GRIN2A GRINA H3-3B HLA-A HMGCLL1 HS6ST3 HSPA12A HSPA1A HSPE1 HSPH1 IER5L IMP4 IQCJ-SCHIP1 ITM2C KCNF1 KCNN2 LAGE3 LINGO2 LRRC1 LRRC4C LSG1 LSM4 LSM7 LXN MAML2 MAP1LC3A MCM4 MED29 MICOS13 MORN2 MRFAP1 MRPL54 MRPS25 MRPS34 MTFR1L MTG2 MX1 NACA NAV1 NDUFA1 NDUFB10 NDUFB7 NDUFC2 NDUFS5 NEDD8 NEUROD6 NLGN1 NME1 NOL3 NPM1 NPTX2 NRN1 NXN OAZ1 PAAF1 PCP4 PCP4L1 PDE3A PFN2 PHPT1 PLEKHJ1 PNPO POLR2L PPDPF PPIB PRDX5 PRELID1 PRELID2 PREX2 PRKCH PSG8 PSMB6 QDPR RAB3A RAB3B RABIF RAD18 RAD54L2 RAI14 RANBP1 RASSF4 RBM41 RBM8A RBMS3 RGS4 RHOQ RNASEK RND3 RPL21 RPL29 RPS12 RPS19BP1 RPS27A RSL24D1 RUNX1 S100A6 SACM1L SCAF1 SCN2B SCN4B SEC61B SEC61G SELENOM SEMA3C SEMA4A SEZ6L2 SGCZ SH3GL3 SHISA6 SHOC1 SLC22A6 SLC25A5 SLC30A3 SLC38A2 SLC39A11 SLC3A1 SLC5A3 SNRPE SNX32 SORBS1 SPDYE3 SPOCK3 ST18 STAT1 STMN1 SZT2 TAC4 TCEAL2 TCEAL5 TCEAL7 TFDP2 TIMCC TIMM13 TIMM8B TIPARP TM7SF2 TMEM160 TMEM258 TMSB10 TMSB4X TRAPPC6A TRPC3 TRPV1 TUBB2A TXN TXNIP UBA52 UBL5 UNK UPP2 UQCR10 USF1 VCAN VGF VMA22 WDR83 WNT2B ZBTB8A ZFYVE28 ZNF44
Column: ALZ-22-e71823-s001.xlsx-Supplement_Table_S5-Unnamed_1

Genes (223): ABHD3 ACTG1 ADGRB1 ANKRD29 AP1S1 AP2S1 AP3B1 APOE ARHGAP18 ASTN2 ATOX1 ATP11A ATP5F1E ATP5IF1 ATP5MC1 ATP5MF ATP5PD ATP5PF ATP6V1F ATP6V1G1 AURKAIP1 AVIL BANF1 BCAS2 BCL2 BEX1 BEX2 BEX3 BEX4 BEX5 BOLA3 BRK1 C12orf57 CAB39L CACNA1A CALM3 CAMK2N2 CBLN4 CCDC184 CDHR1 CES4A CHCHD10 CHCHD2 CHGB CHRM3 COL21A1 COLGALT2 COPS7A COX14 COX4I1 COX5B COX6B1 COX6C COX7A2 COX7B COX7C COXFA4 CPNE5 CRIP2 CTXN1 CXCL14 CYCS DCLK1 DCTN3 DDT DGKG DIXDC1 DNAJA1 DNAJA4 DNAJB1 DPM2 DRAP1 DSCAM ELOB ERC2 FABP5 FADS1 FAHD2B FAM13C FAT1 FKBP5 FNDC4 FNTA FTCD GADD45GIP1 GNG3 GPC6 GPR158 GPX4 GRID2 GRIN2A GRINA H3-3B HLA-A HMGCLL1 HS6ST3 HSPA12A HSPA1A HSPE1 HSPH1 IQCJ-SCHIP1 ITM2C KCNF1 KCNN2 LAGE3 LINGO2 LRRC1 LRRC4C LSM4 LSM7 MAML2 MAP1LC3A MED29 MICOS13 MRFAP1 MRPS25 MRPS34 MTFR1L MTG2 NACA NAV1 NDUFA1 NDUFB10 NDUFB7 NDUFC2 NDUFS5 NEDD8 NEUROD6 NLGN1 NME1 NPM1 NRN1 NXN OAZ1 PAAF1 PCP4 PCP4L1 PDE3A PFN2 PHPT1 PLEKHJ1 POLR2L PPDPF PPIB PRDX5 PRELID1 PRELID2 PREX2 PRKCH PSMB6 QDPR RAB3A RAB3B RAD18 RAD54L2 RAI14 RANBP1 RASSF4 RBM41 RBM8A RGS4 RHOQ RNASEK RND3 RPL21 RPL29 RPS12 RPS19BP1 RPS27A RSL24D1 RUNX1 S100A6 SACM1L SCAF1 SCN2B SEC61B SEC61G SELENOM SEMA3C SEMA4A SEZ6L2 SGCZ SH3GL3 SHISA6 SLC25A5 SLC30A3 SLC38A2 SLC39A11 SLC5A3 SNRPE SNX32 SORBS1 SPOCK3 ST18 STAT1 STMN1 SZT2 TCEAL2 TCEAL5 TCEAL7 TFDP2 TIMM13 TM7SF2 TMEM160 TMEM258 TMSB10 TMSB4X TRPC3 TRPV1 TUBB2A TXN TXNIP UBA52 UBL5 UNK UPP2 UQCR10 VCAN VGF VMA22 WNT2B ZFYVE28 ZNF44
Column: ALZ-22-e71823-s001.xlsx-Supplement_Table_S5-Unnamed_3

Genes (29): ADGRG1 B2M C4orf33 CCNO DNAJA4 DNAJC5G DOC2B DUSP2 EDA FANCC GAA HSPA1A IER5L LSG1 LXN MORN2 MRPL54 NDUFB7 PSG8 RABIF RBMS3 SCN4B SHOC1 SLC22A6 TAC4 TIPARP USF1 WDR83 ZBTB8A
Column: ALZ-22-e71823-s001.xlsx-Supplement_Table_S5-Unnamed_9

Genes (23): ARSG CACNA1A CBLN4 CREB5 DGKE FGD5 GPATCH4 GRIA1 IMP4 KCNF1 MCM4 MX1 NOL3 NPTX2 PNPO RBMS3 RUNX1 SLC3A1 SPDYE3 TIMCC TIMM8B TRAPPC6A ZBTB8A
Column: ALZ-22-e71823-s001.xlsx-Supplement_Table_S5-Unnamed_15

Genes (42): ANKRD36 ANKRD36B ARFGAP2 BAG5 C1QTNF4 CACNA1D CGGBP1 CTNNA3 DPYSL4 DYNC1I2 ERBB4 FADS1 FAHD2B FURIN GANAB HDGFL2 INA INSYN1 LUZP2 MLH3 MTCH2 MTERF1 MXD4 NICN1 PGBD1 PPWD1 PSMB4 PSMC3 PTGES3 SLC12A5 SLC30A3 SPCS1 SYN2 TANGO2 TMEM33 TRMT112 VDAC2 ZDHHC8 ZFYVE21 ZNF605 ZNF718 ZNF804A
Column: ALZ-22-e71823-s016.xlsx-Supplemental_Table_S6-Supplemental_Table_S6_Validation_results_for_the_depression_trait_in_the_Zeng_study

Genes (147): ACTN4 ADAM12 ADNP2 AK1 AMFR ANKRD36 ANKRD36B ANKRD36C APBB3 ARPC5L ATP2A2 BAG5 BANF1 BLCAP BMP2K C1QTNF4 C2orf69 CAMKK2 CAMKV CDH18 CGGBP1 CHCHD10 CHFR CHST10 CKB CMPK1 COX6A1 COX8A CREBRF CSMD3 CUL9 CXXC5 CYP51A1 DLGAP2 DNAJC8 DPYSL4 EFNB3 EIF4G1 ERBB4 ETV6 FAHD2B FAM217B FNDC4 FNIP2 FOXP2 FSTL5 FURIN GNAI2 GNAO1 GNL3 GRHPR GRIK2 H2AZ2 HARS1 HIP1R HNRNPR HS6ST3 HSPH1 ID2 INA KCNF1 KLC1 MADD MAP2K1 MAP4 MAPK8IP2 MAPRE2 MDH1 MED19 MEF2C MEIS2 MLH3 MTCH2 MTERF1 MXD4 NAPEPLD NCKIPSD NDUFS3 NPTN NR2F1 NRXN2 NSF PARK7 PARP1 PCDH10 PCDH17 PCDH20 PDP1 PEBP1 PIK3R1 PLA2R1 PPP1R1B PPP1R9B PPTC7 PPWD1 PRDX5 PRKAR2B PSMB4 PSMC3 PSMD3 PTGES3 PTPMT1 RAB3B RANGAP1 REEP2 RHOA RIMS3 RMND5A RNF103 RNF41 RPS6KA4 RTN4 SCYL1 SEMA6B SH3BGRL3 SLC12A5 SLC30A3 SLC45A1 SPCS1 SPTB SRSF9 ST13 STARD7 STMN1 STMN3 SYNDIG1 TANGO2 TANK TBR1 TCF4 THRA TM7SF2 TMEM106B TMOD2 TRMT112 TRUB1 TTLL3 TUSC2 TWF2 VDAC1 VDAC2 WBP2 WDR82 ZBTB18 ZFYVE28 ZMAT3 ZNF605
Column: ALZ-22-e71823-s011.xlsx-Supplemental_Table_S7-Supplemental_Table_S7_Validation_results_for_the_MDD_trait_in_the_Zeng_study

Genes (178): ABCA5 AKAP5 ANO10 ARFGEF2 ARHGAP21 ASPSCR1 ATG7 ATIC B3GLCT BMERB1 C2orf76 CACNA1E CACNA2D2 CACNB4 CAP2 CARM1 CCDC32 CCDC92 CCSAP CHMP3 CHORDC1 CMPK1 CNNM2 CNTN4 COBL COQ8A CPNE8 CSMD2 CTNND1 CWF19L1 CXADR CYB561 CYSTM1 DAGLA DCC DDHD2 DENND1A DLST DOC2A DOCK4 DPY19L1 DPYSL4 DUSP3 DYNC1I2 EFNA5 EIF5B EPHB2 EVI5 EXOC6 FAHD2B FARP1 FARP2 FARS2 FLOT2 GDPD1 GGH GLRX2 GNAZ GNL3 GPM6A GPR155 GPR37 GRIK2 GRM1 GRM2 GRM5 GTF2I HACD2 HADHA HERC1 HPCAL4 HSPD1 HSPE1 INPP4A JAKMIP3 KCTD16 KIF5A KIFC2 KPNA2 LARP6 LINGO1 LONRF2 LRFN5 MAGI1 MAPRE3 MDH1 MEGF9 MKRN1 MRPL48 MSH6 MTCH2 MTFR1L MYO18A NAV1 NCKIPSD NECAB1 NEK7 NFXL1 NGEF NOP58 NPM1 NSF NSFL1C NTNG1 OTUD7A P2RX7 PAXX PC PCLO PCMT1 PDP1 PEBP1 PIK3R2 PITPNM2 PLA2G4A PLCG1 PLCL1 PLXNA4 PLXNB2 PNPT1 POR PRAG1 PRDX5 PRMT3 PSMB4 PSMD5 RAB18 RAB27B RAB3C RASGRP1 RCAN1 RGS6 RIMS3 RIPK2 RPTOR RRAS2 RTN1 RTN4 RWDD1 SCAI SCAMP1 SCG3 SEZ6L SF3B1 SGIP1 SH3GL3 SHISA9 SIRT5 SLC25A12 SMCR8 SNX8 SORCS3 SPATA2 SPATS2L SPRY2 STIP1 SYNDIG1 TANGO2 TKT TMA7 TMEM106B TMEM165 TMEM25 TMEM33 TNR TOR1AIP2 TRAPPC3 TRIM28 TRMT61B TRUB1 UBE2Z UTRN VAMP2 VDAC2 VWC2L WIPI2 XRCC6 ZMAT2
Column: ALZ-22-e71823-s013.xlsx-Supplemental_Table_S10-Supplemental_Table_S10_Validation_results_for_Wingo_proteomics_study_of_neurological_and_pyschiatric_conditions; ALZ-22-e71823-s013.xlsx-Supplemental_Table_S10-Unnamed_23

Genes (177): ABCA5 AKAP5 ANO10 ARFGEF2 ARHGAP21 ASPSCR1 ATG7 ATIC B3GLCT BMERB1 C2orf76 CACNA1E CACNA2D2 CACNB4 CAP2 CARM1 CCDC32 CCDC92 CCSAP CHMP3 CHORDC1 CMPK1 CNNM2 CNTN4 COBL COQ8A CPNE8 CSMD2 CTNND1 CWF19L1 CXADR CYB561 CYSTM1 DAGLA DCC DDHD2 DENND1A DLST DOC2A DOCK4 DPY19L1 DPYSL4 DUSP3 DYNC1I2 EFNA5 EIF5B EPHB2 EVI5 EXOC6 FAHD2B FARP1 FARP2 FARS2 FLOT2 GDPD1 GGH GLRX2 GNAZ GNL3 GPM6A GPR155 GPR37 GRIK2 GRM1 GRM2 GRM5 GTF2I HACD2 HADHA HERC1 HPCAL4 HSPD1 HSPE1 INPP4A JAKMIP3 KCTD16 KIF5A KIFC2 KPNA2 LARP6 LINGO1 LONRF2 LRFN5 MAGI1 MAPRE3 MDH1 MEGF9 MKRN1 MRPL48 MSH6 MTCH2 MTFR1L MYO18A NAV1 NCKIPSD NECAB1 NEK7 NFXL1 NGEF NOP58 NPM1 NSF NSFL1C NTNG1 OTUD7A P2RX7 PC PCLO PCMT1 PDP1 PEBP1 PIK3R2 PITPNM2 PLA2G4A PLCG1 PLCL1 PLXNA4 PLXNB2 PNPT1 POR PRAG1 PRDX5 PRMT3 PSMB4 PSMD5 RAB18 RAB27B RAB3C RASGRP1 RCAN1 RGS6 RIMS3 RIPK2 RPTOR RRAS2 RTN1 RTN4 RWDD1 SCAI SCAMP1 SCG3 SEZ6L SF3B1 SGIP1 SH3GL3 SHISA9 SIRT5 SLC25A12 SMCR8 SNX8 SORCS3 SPATA2 SPATS2L SPRY2 STIP1 SYNDIG1 TANGO2 TKT TMA7 TMEM106B TMEM165 TMEM25 TMEM33 TNR TOR1AIP2 TRAPPC3 TRIM28 TRMT61B TRUB1 UBE2Z UTRN VAMP2 VDAC2 VWC2L WIPI2 XRCC6 ZMAT2
Column: ALZ-22-e71823-s013.xlsx-Supplemental_Table_S10-Unnamed_22

Paper: PMC13569991
